Paper: PMC10312719 (part 2 of 5)
Gene lists read by software from the paper's tables and supplementary files (Rummagene). Names were converted to human gene symbols, whatever the organism studied; row order is not kept.

Column: media-1.xlsx-Endothelial-gene
Caption: (Figure 3F). CSIDE then provides differential expression results split for each individual cell type (**SI File 1**)
Genes (1325): BTG2 RPS9 FTO GRB10 SRSF1 ACSL4 CHURC1 GOLGA2 AHCYL1 NCOA4 EIF1 CD59 TSC22D1 ERVK3-1 SEC13 SELENOH CSNK1D USF2 SDHB EWSR1 HNRNPU NUDT21 KDM3B DNM2 LSM3 ACTR2 CALCOCO1 DDX17 LYPLA2 SEC11A UBA1 SNRPF IRF2BPL VPS51 SPCS3 POLR2A ANKRD17 IL6 ARHGEF12 HLA-DRB1 MIDN PRP4K YAP1 SLC2A1 PSMD4 ZFP36L2 PLAT RBMX CAP1 ETNK1 ENSA BTF3L4 POMP NOL7 UTRN IST1 RNF146 PDIA3 GOLGA7 RAB11A RBCK1 ARHGAP23 PSMC6 CD320 ANXA11 DYRK1A RPL27A ARID1B CNRIP1 ZDHHC5 SND1 BAG6 SYNPO AP3S1 MRPS11 COPB1 CSF3 CAST SPCS2 RPL21 STAT2 MMP24OS RPSA RAMP2 RNF5 CRIP2 CDC16 TBC1D9 ITPKC HNRNPA0 UBE4A PSME1 RHOB CDV3 LIMCH1 RPL27 CNPY2 PNN PPIB EIF5 DNAJB9 AFDN DDX3X SCYL1 ANXA5 DPM3 HYAL2 RAB5B USP9X CAMLG DDX5 STOML2 BRK1 ITM2A FUNDC2 TMEM245 RBM42 STAU1 CFL1 COMMD7 DYNC1I2 ARRDC2 SUPT5H PRSS23 RPS23 ARGLU1 CCDC85B RBM39 RBM10 HNRNPA2B1 RPS8 GNAI2 ITGA5 CRK EIF3I NRBP1 KDELR1 PEPD RPS27 UBC RIC8A SMIM19 ETFA PKN1 CIAO1 RARA SAP30BP AP1B1 CHTOP CLDND1 LRP10 SHISA5 SRRM1 PFDN1 SLC25A39 CHD4 ADAMTS1 SH3GL1 ATG12 EEF2 SRSF9 RAD21 RAB5A CUL3 RNF10 SPTBN1 LTBP3 RALY MRPL28 ATOX1 RPS7 MKNK2 IFITM1 SUMO3 NUDT16 STAG2 MRPS18B FBXO3 GGNBP2 CHMP1A SDHAF2 CD99 RPS3 PRPF6 EXOSC6 CCND1 RAF1 ADIPOR2 ELAVL1 TAPBP RSL24D1 FAM177A1 CTNNB1 RAD23A BCAR1 RGCC XRCC5 UBE2D3 SUPT4H1 KLF9 SIX3 ALPL ARPC1A SHARPIN PTTG1IP RPA1 NOP53 TACC1 PSMC1 LASP1 IFNGR1 CALCOCO2 HMGA1 H3-3B RPS26 CLDN5 MYCBP2 SORBS3 VWF UBE2B NFKBIA SSR1 BTF3 DUT MARCHF6 SLC2A3 TCP1 CHP1 FAM3C CHMP4B NPM1 EIF3H FNDC3A GNS POLR2G CCT6A SS18 PSMD8 LMAN2 CNBP SCARB2 MRPL33 HIPK3 TNS2 MRPL22 UFC1 YTHDF2 FN1 NKTR DGCR2 SERINC1 TINAGL1 GYPC RAP1B MTPN NNMT RPL15 PAFAH1B2 SNRPD2 ANXA7 TMED7 LMAN1 NDRG1 MAP3K11 CLPP CGGBP1 BORCS7 RPL29 THRAP3 SLC25A25 NUDT14 TSPAN4 TPM4 CUX1 SNRPE EGFL7 SFPQ RHOC EPHX1 RAB21 ARID5A ABHD17A PLS3 ITM2B CSNK1G2 ADAM15 HADHB MOB2 UBE2K LSM7 LIFR COPB2 UBE2G1 PRRC2A CCT4 ARPC5L SNRPB EIF4A2 GSPT1 LSM2 PRAF2 TMEM204 BCLAF1 RBBP6 SSB YWHAE SELENOF CTTN KDELR2 JAGN1 TM9SF2 BTG1 NAP1L1 VMA21 RPL3 PRRC2C PPP2CA ATF4 FAU PSMG2 DUSP23 RBBP7 RAB14 NAA20 TMEM50A NRP1 CSNK2A1 RPS19 YWHAZ ITGB1 HLA-E SYPL1 TMEM184B LMBRD1 RPN1 ANXA2 ICAM1 OTUD5 ERCC1 FOXN3 CRTAP RPL26 PHB1 SERPINE1 BZW1 UBE2A RTRAF ECE1 SLU7 SIGIRR RNF13 BNIP2 CAPNS1 SRP68 BLTP1 TRIP12 FBXL3 PICALM GOLGB1 PRPF31 MTDH RPL22 AIG1 OAZ2 RPS21 BEX5 SURF4 RAB6A TTC19 GSK3A MRPL52 NUCB1 NFIC BECN1 ATG3 WIPI2 COPS5 GBE1 TUBB AK3 B2M MAN2C1 TGOLN2 EMP1 HSPG2 H3-3A CCDC12 LAMB2 ABLIM1 PXN CDC50A MARCKS PINK1 KHDRBS1 SDHD ATP13A3 UBR5 CTSA YY1 PDCD4 RIPOR1 PSMA7 PRCP STX12 SNRK CSF1 BCL2L1 FNTA AAMP CANX SOX18 LSM14A SEC14L1 PPIA MTCH1 PSMD11 MSL1 CA4 RPS2 PIGT MORF4L1 DNAJC7 ZNF207 MED29 JUNB MRPL51 ATP6V0E1 AK6 RNF7 DHX9 A2M TIA1 RPL12 TSPAN14 SH3BGRL2 SYF2 EPRS1 IPO9 RNF126 ARMCX3 LRRC8A TMEM127 NCOR1 IL13RA1 LIMS2 UBE2D2 HNRNPR MRPL32 RAB5C ACTN4 FXR1 CDC42 ENG PTBP1 BOD1 MCL1 GIT1 HLA-A PCM1 GTF2F1 ZBTB7A MAGOH LEPROT SPARC ARF6 HNRNPH3 SNRPC SSBP1 SERF2 WWTR1 SRSF4 P4HB GNL1 PNRC2 HPCAL1 IFI16 WSB1 JTB EIF4H HNRNPH2 MTUS1 UBA52 LMO2 SH3GLB1 KDR SUB1 MBNL1 DEGS1 TFG SRM UBE2Z CAPN2 RPL19 SNRPD3 SEC63 WBP11 ARHGEF7 GPR108 SRSF5 FBXO11 PPP6C SERINC3 SNX5 HEG1 BCL3 GDI2 N4BP2L2 CTDSP1 CCDC124 PPP2CB TPT1 IPO5 HADHA HNRNPM CMPK1 GADD45B DAZAP2 EIF3F RPL36 SSR3 RAN RBM4 EPAS1 ELOC RPL23A PARVA CTNND1 KDSR FLOT1 MORF4L2 NFE2L2 DTD1 RAP1A PDLIM5 MGAT1 SEC31A SRSF11 MMADHC PLXND1 KPNA1 PTPRG DNAJC4 TMED2 COX7A1 SIVA1 CCT2 COPG1 EIF2S2 PSMB4 PRDX3 IK AFF4 TPM3 ARPP19 PPP6R3 ESYT2 RNF181 SON PCBP1 BCL7B DNAJB6 TM2D3 NUDCD3 PSMD3 CMC2 RTCB USO1 HDGF NUCKS1 UXT QKI UBXN1 TRA2B KTN1 PNPLA2 DRAP1 TIMMDC1 ANKRD10 CCDC71L FURIN RER1 BCAP29 LGALS3 PDLIM1 HARS1 VAPA RSRP1 TMEM165 EIF3D CHD2 ARF4 FBH1 RAB1B EMC4 ILF3 POLR2B BCAP31 NOSIP INTS11 LRRC75A FYTTD1 BHLHE40 WAC CASC3 NDUFC2 GLG1 YY1AP1 ARIH1 XRCC6 EPS15 TMX2 CFH PCNP TRIM28 RPL35 MEF2A VPS26A HNRNPA1 NBR1 TMSB10 SPARCL1 CCND3 PTMA NR1H2 C6orf62 NAA10 TMEM33 LNPEP TXNDC15 PRKCSH LY6E SF3B6 ANAPC16 VCP ARF5 TM2D1 KRTCAP2 CCDC47 BMI1 C9orf78 SNF8 PPP1R14B PHACTR2 MBD2 UPP1 OGT TMEM183A PSMA4 TRIR M6PR CLTA TSPAN9 CCT5 GAK LARP1 PGRMC2 UGP2 SLC39A7 SQSTM1 LUC7L PAPOLA FUS PSMC2 SRA1 SYNCRIP TMEM219 ARFRP1 RPL14 ACTN1 TGM2 KXD1 PDAP1 NME2 FEZ2 PSME2 NACA TRAM1 EPN1 SRSF10 CNOT8 UBE2H IFI27 PHF10 EEF1D PALM SSRP1 SF3B5 PPP1R2 EMC3 SLC38A10 RPL10A DDX42 HDLBP PAM PDCD6IP SRSF2 DNAJC15 CCT8 DAZAP1 ETS2 SRSF3 HLA-B PTS ID1 OST4 RBM25 AKTIP ZNHIT1 HM13 TCF4 TRPC4AP SF3B2 GYG1 PFDN2 PAXX FAM120A S100A13 PSMA6 VMP1 SLCO2A1 ARID1A RPS5 OGFR SBNO2 DOCK9 ABCF2 TMEM248 CSE1L ARL2BP NUCLEOLIN WASL CSNK1E SAE1 SRP72 EDF1 RPL7A OCIAD1 RPS15A CSDE1 HNRNPUL1 SET PABPC1 UFD1 CAVIN1 RPL13A ANP32B HNRNPDL PDCD6 GSTO1 CFLAR STAT3 VAMP5 RPL30 RBM8A RAPGEF1 RNH1 RAD23B EIF2A CAPRIN1 UPF1 SAFB TNFRSF1A PSMD13 ARHGDIA FLT1 BST2 CD81 S1PR1 RPL37 SYNE2 PTP4A2 RDX UBE2J2 CAPZA2 LTAP1 NCSTN SZRD1 TIMP3 HNRNPAB PABPN1 CD46 HIKESHI RACK1 ATRAID USP47 EMC7 ZYX ERGIC3 TUFM TAF10 CNOT1 NFIB HDGFL3 RPS12 NECTIN2 GANAB CYB5B KCTD12 C14orf119 SNRPA1 SEC23A IMP4 VSIR SH3BGRL KLF2 COPS2 GNA11 PYURF CCZ1 MYL12B PYCR2 DPY30 PSMB1 RBM3 DBNL PUM1 KEAP1 PHB2 GOLPH3 FBL ESAM UBE2L3 HECTD1 GRAMD1A YIPF4 TMEM259 TMEM9B DNAJB14 SCP2 YIPF3 THBD TMEM109 PMPCB SF3A1 RPL6 RAB4B MAPK1 CAMSAP2 UBE2V1 RGS3 PRKDC TOP1 RNF145 SPART HAX1 OGA KCTD10 HMGB1 SNX3 PA2G4 SMARCA5 PSMC3 IFITM3 TRAPPC3 PECAM1 SNX1 RANBP2 RPL24 BUD23 AKAP12 CELF1 SOD2 SAT1 ECH1 NCKAP1 ARCN1 MRPL24 RPS25 CALU RXRB CAV2 MOB1A WRNIP1 AGAP3 CD151 CSNK1A1 IRF3 MXD4 GNG5 IL6ST HNRNPC RPL37A RAB1A GOLM1 PI4KB ARL6IP4 TAMALIN ACTR3 C22orf39 NUTF2 PIK3C2A B4GALT1 MAP2K3 CD2BP2 IER2 BABAM1 KPNB1 SHC1 WDR13 FAM91A1 ZFR ACKR1 DUSP6 RANBP1 SMAD2 LAMP1 RRAGA MYH9 DENND5A EEF1B2 STX5 TAGLN2 HERPUD1 FASTK COQ10B FKBP1A ATP6AP2 API5 DUSP1 SDF4 LUC7L2 RPLP0 COPA IGFBP4 SUMO2 SERPINB1 AKIRIN1 ABCD3 SERPINB6 RPL31 DAD1 FUBP1 MED15 RBM17 RPS18 MAPK3 HSD17B12 FKBP5 PTGES3 SDCBP QSOX1 PCBP2 PDHB TXNIP EIF3G RNPS1 USP7 SELENOS AGPAT1 RRBP1 DLGAP4 MAT2B DAP DYNLT1 CNIH1 SMPD1 AUP1 DNAJA2 PSMA2 PLPP1 ATRX RPL23 APP RPL32 ZNF706 NUMA1 ADAR STOM SLC44A2 UBAP1 GNG11 SF3B3 DNAJC8 KPNA4 UBE2I EIF3E UBE2Q1 GSTK1 HEBP2 RPL13 TXNRD1 IFITM2 SSBP4 PPP4R3B TNFAIP2 FLII MACF1 DCTN6 NOLC1 PRKAR1A AKT3 APH1A NCOA7 ILF2 PQBP1 YIF1B ELN LRRC32 CCT7 CDC123 AHNAK HNRNPK COL8A1 PCMTD1 CHD3 TOMM5 DNAJC10 CTBP1 RPL7 G3BP1 RPL5 PLEC PIM3 SSR2 SEC61G HP1BP3 NDUFA11 RAMP3 HSD17B4 RPS24 AZIN1 SUPT6H CCDC50 MARCKSL1 FBLN5 GAS6 DDX39B CAPZB G3BP2 GRK2 BANF1 YME1L1 CCNL1 CKAP4 BTBD6 BRD4 VMA22 WDR1 OS9 HUWE1 PRMT2 POGK ARLN ASH1L RAB7A ANKRD40 NFIA SBDS DDX6 KARS1 GBA2 CRIM1 TMED10 PSMB3 VIM IGFBP3 RAC1 TM9SF3 PSMB2 CD55 TAOK1 EIF4G3 SAFB2 FLOT2 STT3B ZNF358 KMT2A SPG7 CNN3 FLYWCH2 PSMB5 DHX15 RELA ANAPC5 EI24 TFE3 BLCAP RSRC2 NUFIP2 PSMD12 STRAP TM4SF1 EFCAB14 PPP1R11 FDX1 STK25 TOR1AIP2 SEC16A MRFAP1 ATG4B RAB11B PRMT1 FAAP20 PPP4C ZFP36L1 NME3 GORASP2 PTPRM WDR26 KMT2E HDAC2 CTNNAL1 SLTM QRICH1 GLS TRMT112 RPS3A TPD52L2 KIAA0319L IER3IP1 BAZ2A ADRM1 MARK3 ANKRD11 MAP7D1 SERBP1 INSR B4GALT5 JCAD FOXC1 NAB1 WDR82 ARF1 TMT1A GLYR1 RTF2 LAMTOR1 RPS6 NPDC1 STK11 CERK PIP5K1C ISCU NBDY MAX EIF3K IER3 TAF9 WNK1 ARF3 CHMP3 ZBTB38 TMEM167B SUN1 UPF3A MKLN1 CHMP2A WDR83OS HEXB PLVAP IPO7 TMED9 NHERF2 PEX19 MAP3K6 RB1CC1 SNX17 DEXI FKBP9 LARS1 RPL4 PDXDC1 MCF2L MRPS18C MVP PSMA3 KIAA1191 CPNE1 ITFG1 SAR1A SMARCE1 RPN2 GRN TXN WTAP USP34 SNRNP70 PSMD6 HSP90B1 RPS14 FAM32A PODXL BACC1 SLC3A2 TMBIM4 SOCS3 CSNK2B RHOA CYTH1 TRAP1 RPL38 SEC61A1 UFM1 AMFR VPS39 UNC50 RPS4X FRY TIAL1 ATN1 SPAG9 SEM1 ZSCAN18 WARS1 ABI1 EIF6 CCPG1 CYB5R3 SNU13 RPL10 ACAT1 C11orf58 ZMIZ1 TPP1 NSA2 BMPR2 ACOT13 CXCL12 CDC37 BCL7C SENP6 RPS11 NDUFA12 CTDSP2 POLDIP2 MARCHF2 EIF4G1 MAPKAPK2 SNRPD1 VKORC1 YTHDC1 ZMYND11 RPS20 VPS28 PSMA1 SEPHS2 TMBIM6 MRPS15 EIF4G2 SLC38A2 EMC2 STAT1 WDR33 ATP1A1 SRPRA NONO HLA-C STC1 ZRANB1 ANKH RNASEK SMARCA2 EIF3M MSN TARDBP HNRNPUL2 EIF3A TNKS2 CCNL2 CD63 VAMP3 TSG101 EIF1AX PPIE CHMP5 HNRNPD SCAF11 TGFBR2 SRRM2 PPM1G PURB SLC1A4 RPS27L SUGT1 TOMM20 EIF2S3 MED4 MAPK1IP1L FAM107A HIPK2 RPL8 GNG10 PSMF1 SLC25A6 MLLT1 NELFE HNRNPA3 GJA1 LSM5 AKT1 RPL11 TOMM22 HNRNPF IRF2BP2 RPL18 DYNC1LI2 SORT1 ZFP36 SLC25A5 CDKN1A YBX3 RPL22L1 SLC12A2 UBAP2L MRPL17 MYL12A AKIRIN2 RPS16 PNRC1 GLRX3 VAT1 SF3B1 RBM5 ZFAND3 EIF4B ENY2 CNDP2 BUD31 PRDX4 RPLP2 PSME3IP1 MGLL MCTS1 GNPTG ADNP

Column: media-1.xlsx-Fibroblast-gene
Caption: (Figure 3F). CSIDE then provides differential expression results split for each individual cell type (**SI File 1**)
Genes (1132): ATP13A3 TSPYL2 CAPN2 LAPTM4A WBP11 BCL6 CHMP2A ANXA7 DMAC1 RPL6 PSMB3 WAC ANKH ADH5 WNK1 CSNK2B EIF6 RHOA CUL3 LRRC47 ABCA8 GDI2 MYH10 SON SRSF3 ADI1 RAD23A TNFRSF12A EIF4H SQSTM1 EIF2S3 RAN EIF4A1 CNIH1 PSMC3 CLTA CCZ1 FN1 SLC38A2 RPL23 CNOT1 SRM IMP3 NDUFAF8 HNRNPC CCNL1 SRA1 CHCHD5 GNG10 GSTM3 SEC22B SORBS3 MXRA8 NOTCH2 TARDBP GAK PCBP2 AKT1 MAN2C1 SF3A1 SDC2 IGFBP4 PPDPF EIF4B ARF6 MED29 IFITM3 BUD31 MCTS1 TMEM230 UBE2I ELN SMIM19 VCP TUSC3 PCNP PRDX4 UBA1 PSMD3 ILF2 UBE2A PYCR2 FAAP20 PGRMC1 DDX6 FSTL1 TCEAL9 TBL1XR1 ARID1A SZRD1 TNFAIP2 FMOD TBCA COPB2 PTX3 COL6A2 GSTA4 SRP68 UPF1 HNRNPDL CTDSP2 HSPA13 MAN1C1 G3BP2 RPS5 ANXA11 PTOV1 RPS21 RPL5 TRAM1 ARL4D CHLSN PSMD11 CLEC11A TSC22D3 NHP2 S100A6 GNA11 PPP6C CP KEAP1 RPL26 ERH MAOA YTHDC1 RAMP2 SUGT1 ADRM1 C12orf57 PUM1 CD63 ARCN1 SF3B2 SF3B3 RPL35 ADM SLC25A39 SLC25A5 CEBPB C11orf58 SAFB2 PHB2 NRBP1 RBM8A CSNK1A1 STK39 YAP1 ID3 ANP32B MAPKAPK2 UGP2 LSM7 ELOB ETFA HNRNPR TCEAL4 PTBP1 RAB4B NOLC1 STAT3 TPD52L2 C22orf39 NUFIP2 FAM91A1 RBM39 PEPD COL16A1 PRDX6 HNRNPH1 SAT1 MAX ZNF207 TAOK1 EIF1B DPP7 EEF1B2 PRKAR1A SIVA1 RPL22L1 EIF4G2 MYDGF LMAN1 EIF4A2 SNRPF SRSF2 OLFML3 SMIM14 ERCC1 SERPING1 RACK1 SH3GL1 LARP6 PFDN4 ROMO1 UBA52 SUPT5H CHD2 STAT2 KAT8 MIDN GTF2A2 PRNP COPB1 PSMC1 PPP1R12B CSNK1D EIF3K NPM1 C1QTNF1 GABARAPL1 DUT RPN2 ALDH2 C1R RRAGA RPL39 DDX39B ACOX1 WRNIP1 NCSTN BRD4 PLEKHA6 XRCC5 AEBP1 TAF9 DAZAP2 TOMM22 RPL36AL POLR2E OS9 RPS27L NME4 GOLGA2 TIMMDC1 MAPK1 RANBP1 ERRFI1 RPL22 CAMLG RAD23B NDUFA11 ACTN1 RNF145 SRSF6 DNAJB9 CNTN1 ESYT2 TRIR CCPG1 UBE2H CMPK1 UBE2M HDDC2 HSPA9 SLC25A25 SAFB MOCS2 PSMF1 MTFR1L GLRX NDUFA13 RPN1 WDR33 OGT MYL12B SNX1 PEX19 TMED2 RBM25 ARF1 NDUFS4 B4GALT1 GSPT1 ATMIN RSL1D1 LPIN1 SUPT6H GSN GEM WASL MRPL24 FHL1 SRSF9 DNAJA1 PTMA BAMBI MRPS18C SDF4 FTL STAU1 ARL1 DDX5 TOMM20 RAB11B ACP1 SPINT2 ERGIC3 YY1 ZBED11 BDH2 IFT25 HMOX1 IMPDH2 PNRC1 RPL23A CCT8 BGN SYNCRIP NDEL1 RAB7A PSMB4 LSM1 DLGAP4 PDGFRA EFEMP1 TKT DDX42 TRA2B H3-3B NME2 SAE1 ANAPC13 CREG1 TSPAN4 SELENOM SSRP1 ST13 ADNP CRIM1 MORF4L1 LAMTOR1 SUMO3 NFIA USP9X SERPINA3 VAPA G3BP1 NBR1 CDKN1A CSNK1G2 LRRC41 PHF10 PSMC2 SRRM2 BACC1 AKIRIN1 ZNF358 TMBIM6 PLAC9 CTDSP1 PSMG2 DEGS1 NISCH NUDT4 AAMP CTSC FKBP9 FOXO3 HNRNPA0 LRPAP1 PHACTR2 CUX1 SLC38A10 SLC39A14 CHTOP BPNT2 TRIP6 NDUFV2 NSA2 MYL12A NACA ITM2B MRPL2 ELAVL1 DNAJC4 SSBP1 BAG6 NUDT21 STX16 ISCU EIF5A SPART TGM2 G6PD CDV3 RPL19 ZFAND5 FBLN5 STRAP UFD1 SDHD PSAP RNF181 TMBIM4 WFS1 HNRNPK PRAF2 GLS ACTB CTNNB1 HNRNPA1 NAPA HADHB PPP4C ACTG1 NCOA4 HNRNPA3 AIP BRK1 SSB FTO CYB5R3 GNL1 SEM1 S100A13 HDAC2 RPS14 SENP6 RPLP2 LPL DDX3X SPCS2 EDF1 HSP90B1 ZNF664 ARF4 RPL10 WDR45 SEC61G PPIB ZFP36L1 ERVK3-1 HSPA5 COL1A1 SPIN1 UXT SERF2 RBCK1 ST6GALNAC6 ECE1 SDHB GSTO1 PSMA4 MT2A CTBP1 PSME1 RPS25 PSMB1 SCYL1 DGUOK HDLBP CALU ERI3 ZFAND3 PSMA1 SNRPD2 BABAM1 EMD TMEM59 MRPL33 ATXN10 DAZAP1 MAP2K3 HNRNPUL1 NAA20 NRP2 COPS2 EIF3I IRX2 EDN3 RARA SCP2 RPS23 SEC13 RNF10 PPIE PDCD6 SOD2 RPS15A RPA1 RUSC2 NUMA1 BCL7C MAT2A SAR1A TMEM165 SEC61B NNMT SDHAF2 FAM120A LSM10 SURF4 SERBP1 BTF3L4 SEC16A INTS11 NCOR2 LRRC75A EMC3 SEC23A FDX1 CERS2 SNRPD3 EIF3F SUCLG1 AK6 IARS1 RPL12 APRT EIF4A3 WSB1 RNF7 MRPL4 CSDE1 KANK2 RPL3 KDELR1 BECN1 TNFRSF1A ARHGDIA KXD1 CALCOCO1 RANBP2 ITGB5 FXR1 PSMC5 MDH2 PYURF GOLGB1 PDHB KDSR DHX15 LTBP2 KDELR2 ENY2 IRF2BPL COL1A2 POLR2A SEC31A SEC61A1 RBM3 STAT1 UBE2J2 RPAIN RPS26 TNIP1 COA5 HADHA MFAP4 AK3 SLC3A2 YWHAE SF3B6 PARVA TADA3 PRKCSH GRHPR PPP2CB RPL7A MGP IGFBP7 FABP5 NUTF2 RABGEF1 C6orf62 RPL13 CYP1B1 USP7 MMP24OS NUCB1 RSRP1 ETF1 NUCKS1 SSR1 DHRS3 EIF3M CCT7 DNPH1 LTAP1 PRDX3 HSD17B4 PFKFB3 LGALS3 ANXA5 OST4 CPSF6 PAIP1 TM2D1 ATRAID RAB21 MRPL32 TIMP1 APH1A APOD SELENOP CTDNEP1 TUBA1C OAT CAPNS1 EMC4 PIN4 NAB1 RPL27 SNTB2 ATG4B VMP1 YY1AP1 GGT5 IGFBP5 ATG12 CHID1 RPSA CYBRD1 IPO9 ENSA EIF3G TMX2 HNRNPM SFPQ YIF1A FLYWCH2 BMP5 SRSF5 PENK HAX1 HTATSF1 AP2M1 OAF UPK3BL1 VIM PGD PMPCB PLPP3 GSK3A RNH1 STK25 RNF114 RPS6 ZNF32 SF3B1 MAPK1IP1L ISLR PSMA2 ANXA2 SHC1 TIMM13 CD81 SELENOH SLU7 SERPINH1 RPL27A WDR13 RPS4X ZRANB1 EMILIN1 ZFR CCNDBP1 CTSA GLG1 RPL38 CCT6A SOD3 S1PR3 SLPI CNN3 AGPAT1 YBX3 SUB1 MRPL20 UBAP1 PSMD12 PAPOLA EGR1 UQCRC2 KIF5B PNRC2 HNRNPAB SNX3 RPS20 TNS3 COL3A1 SFRP4 DNAJC8 SUPT4H1 RPL37 LGALS1 TMEM205 MRPS21 EIF3H LRP1 SERPINE1 TOMM5 ZBTB4 ATP6V0E1 TMEM14C CRTAP UBE2E1 TOP1 SURF1 LASP1 RBBP6 C14orf119 AKIRIN2 LAMB2 NAP1L1 JKAMP SNRPB CAVIN1 FNTA MTCH1 SNX5 TMEM167B TIMM10 FNDC3A CPNE1 KHDRBS1 MMP2 SNX17 EEF1D WDR82 ATP5PB TM9SF2 AZI2 EMP1 CKAP4 ABCD3 CD164 FMC1 AMFR MRPL51 C19orf53 SBNO2 COPA NR1H2 LMO4 CHMP4B AKAP12 NRP1 RPS8 TIMM17A JAM3 MAP1LC3B TXNRD1 TMEM9B EMC7 POLD4 OGFR MVP NFIC WTAP IPO7 NAXE HNRNPU SF3B5 SND1 PDLIM5 RPL30 RING1 TAF10 ID1 JAG1 SMPD1 UBC IAH1 LRP10 HEXB DCN NFE2L2 ZBTB7A OCIAD1 CHURC1 C1S RPL7 UBE2Q1 FBXO11 ABLIM1 PDIA3 GPS1 CHPF EIF2A PABPC4 LMAN2 RAB5B ALKBH5 CEBPD RPS16 IMP4 JTB CCT5 SNF8 GTF2F1 ZFP36L2 RPL8 NSMF PLXNB2 SNRPD1 RTCB IST1 ACADVL PRDX1 S100A11 PTS SELENOF TXN RPL15 RPL11 ALKAL2 UBE2D3 TXNDC15 CHKB CTSL VASN COX7A1 PSMD13 NONO PA2G4 CLDND1 KRTCAP2 SLC25A3 LUC7L2 CHP1 SRP72 DAD1 SAA1 CD2BP2 P4HB MAF1 MAGOH PEF1 LITAF FYTTD1 MLLT1 RALY C1QBP EIF3A COMMD6 COPS8 GYG1 PABPC1 PSMA3 TSKU PTGES3 UBR5 MTDH RAB1A ESD CAPRIN1 CDK2AP1 MRPS15 TFG JCAD MANBAL ATP6V1G1 RPL29 SELENOT SHISA5 CCDC47 SHISA4 SRSF1 ABI3BP ZMYND11 ANTXR1 NOP53 PRR13 LY6E SLC25A28 EIF3E SLC48A1 CAMK2D IFITM1 MRPL43 LTBP3 HMGN2 HIGD1A RNF146 RPS17 TMED7 FUBP1 EBF1 PRELP FGFR1 PDCD5 APEX1 HM13 CAST SEPHS2 EEF2 SRSF11 MDK EIF1AX RIC8A EMC2 MRFAP1 ABCF2 RPL18 DNAJC15 PSMB2 MT1M F3 RPS11 IFT57 CXCL12 NCOA7 PTP4A2 POR RBMX TMEM50A PCOLCE UNC50 ATP6AP2 RPS3 HEXA SNRPA1 STK11 ADD3 NBDY YIPF3 HNRNPF PPP2CA XRCC6 UBE2B TRIM8 CHD3 CHMP3 PCBP1 AP3S1 RAB34 MMADHC RPS18 ATP2A2 HNRNPA2B1 HERPUD1 RPL31 RPS2 COL6A1 NDUFS5 SRPRA FUS RAB1B XBP1 TUFM PI4KB CAPN1 ACSL4 MRPS24 RPL36 RSL24D1 IPO5 SUMO2 KPNB1 FAM107A GGNBP2 SEC11A RBBP7 PLEC RB1CC1 UBE2L3 FAU FUNDC2 SLC25A6 RHBDD2 DPM3 TMEM248 MARCHF6 ALDOA RNF126 NDN TMEM222 RER1 BST2 BORCS7 ZFP36 PRPF31 COQ10B RNASEH2C EFEMP2 KRT10 APOL2 CSF1 TMEM120A LSM5 LGALS3BP TSPYL1 POLR2L ATN1 PSMA5 TIMP2 VPS26A YWHAZ PLIN2 GCSH FBLN1 STT3B C9orf78 ATG3 ARIH1 RBPJ TOR1AIP2 RPS12 EIF5 STAG2 KLF9 UBE2D2 SBDS IGFBP6 GNB2 HDGF BCLAF1 MORF4L2 CNBP PABPN1 IRF3 FBL RPL4 CETN2 HNRNPD PFDN5 FOXC1 SLC39A7 RNF5 H1-10 SEC63 COPG1 RTRAF RPS27 CGGBP1 SDC4 MT1A EIF4G1 RHOQ CNN2 COL8A2 TMEM258 GORASP2 RPL14 SNRPE KLHDC3 TALDO1 ATP1B3 CCT2 MAPK3 RBP4 PRRC2A PHB1 PI16 BLVRA MBD2 SKP1 PFDN2 FBH1 SELENOS CDH11 TCEAL8 FHL2 CIAO1 TNS2 GBE1 VEZF1 EIF2S2 RPL24 C3 RXRB RSRC2 TM9SF3 YME1L1 DAP PSMD8 UFM1 MAGED2 CD99 SET WDR6 RPL18A YTHDF2 SERINC3 AUP1 OGN IFITM2 SSR3 BMI1 NID1 PRKACA GANAB PSMA7 IFI16 RARRES2 CHI3L1 PSMB5 VKORC1 EID1 BZW1 VAMP3 SULF1 SSR4 PIGT VEGFB SLC7A8 BTF3 TMED10 TMED9 ARL2BP LEPR TCP1 RPS9 DPY30 DYNLL1 CCND2 DRAP1 CHMP5 B4GALT5 H2AJ CFH AKR1A1 CLPP MCL1 DHX9 QRICH1 RPL10A NUCLEOLIN STOM TMT1A RBM42 RPL13A RPLP0 AFF4 ARL6IP4 MRC2 CCDC71L SARNP ANKRD10 RUSF1 SDHC

Column: media-1.xlsx-Immune-gene
Caption: (Figure 3F). CSIDE then provides differential expression results split for each individual cell type (**SI File 1**)
Genes (1058): YWHAZ NDUFA13 KRTCAP2 PSMB2 SOD2 MYL12B RAB21 SF3B1 ERP29 NUDC PDCD6IP CSNK2B IMP3 HEXB H2AZ2 TSG101 CAPN1 VAMP3 LMAN2 DEGS1 ATP5PO RPL18A TFRC BTG1 PSMD14 AP1S2 ARF3 MRPS11 IMP4 UBE2L3 ANP32B PSMB6 HNRNPD RBPJ TOMM22 SDHD ANXA5 PPP2CA RBCK1 BUD31 TMBIM6 CD74 FAM50A RNF13 PRELID1 PGD DDX6 ATP5PB CDC123 RPS2 FYTTD1 ANXA1 INTS11 CHTOP RAP1A TMSB4X SRSF5 MRPL20 OGFR GRN HIKESHI ZNF706 ANKRD11 BABAM1 NAP1L1 ANXA11 SH3GLB1 BAG6 RANBP1 TGOLN2 LSM7 RAB1B CIB1 ATP6AP2 PSENEN SH3BGRL3 MRPS21 POLR2E RPS29 SSR2 SF3B6 LMAN1 MMADHC DENND5A YTHDF2 CISD2 NONO ERGIC3 HSPA5 MAZ CD14 RNF145 BECN1 ARPC2 FAAP20 RBM8A SIRT2 UBAP1 RPLP2 ISCU PABPC4 FAU VPS29 LAPTM5 SSR3 APH1A RER1 MOB1A GNG10 FBL NAA20 FCGRT PLTP CHMP1A S100A4 SDF4 RPL36A NDUFA3 SEPHS2 TMEM248 C1QC TRMT112 AAMP DDX5 NACA PSMB1 RPS16 CSTB SSBP1 ATP5MC2 RNF5 KXD1 RACK1 COPB2 MRPL10 C11orf58 S100A8 PSMG2 COPS9 RPL9 FAM177A1 SUB1 COPE SPG21 MAGOH UBXN1 ABHD17A GPBP1 ELOB BLVRA RPA1 PSMD6 SNRPE IAH1 SSU72 SZRD1 SELENOS SEC13 ST6GALNAC6 ATP5MG TAPBP HNRNPU UQCR11 CANX AKR1B1 PSMD4 BZW1 STOML2 RARA MRPL51 PDXK TXN HAX1 MAT2B ZFAND3 NDUFV2 SCP2 UBE2D2 S100A11 ACTR3 PPP1CB ATG12 CACYBP API5 CTDSP1 METTL26 WTAP PPP1R11 RPL12 CEBPB BCL7C RPS26 SNU13 TUFM CNBP PHB2 CD99 RPL7 C14orf119 RIC8A PCBP1 MTDH GOLPH3 RPL10 TAF9 CAST EMC7 TIMM23 HNRNPA2B1 PRKACA RPL36AL ACTB EPS15 AZIN1 RPL15 MTPN SNRPD3 RPL11 ARF5 SNRPD2 RNASE1 NUTF2 MVP CNDP2 TAGLN2 PSMD7 ARL8A CARD19 WDR26 CNOT1 RNASEK MRPS6 BRK1 PDCD4 CHMP1B ATP5F1E TRPC4AP RAC1 UFM1 PPM1G EEF1D VPS28 LSM3 FDX1 SYAP1 MRPL22 HDGF RPS19 PSMC1 KDELR1 CMC2 ARF1 DYRK1A KHDRBS1 OGFRL1 ACSL4 GLS RPS7 CMPK1 CFL1 HNRNPDL SND1 SRM RPL37 IFNGR2 GTF3C6 PDIA6 PHB1 HMGB2 TXNL4A SCAND1 JTB BACC1 SEC61B PIGT PRPF31 MRPL21 DAZAP1 ZNHIT1 GRAMD1A GNB2 PCNP UBE2D3 RPL23 RAD23A NUCLEOLIN POLR2B RPS9 EIF4G1 PEPD DNAJC4 SEC31A H3-3A NELFE UFC1 PIK3R1 NEDD8 TALDO1 ATP6V0E1 CHID1 RTRAF SAFB2 PFDN5 HNRNPA1 NCOA4 GRINA RPL3 ECH1 POMP UBL5 SFPQ RPL24 ZMAT2 QRICH1 RPL10A METRNL CNIH1 PPT1 UBA52 AP2S1 NAXE TNIP1 GPS2 PSMA7 RPL23A HLA-DQA1 TIMM8B TMED7 DCTN6 CYBA CD44 PET100 NR1H2 CTBP1 NDUFB11 NDEL1 ANKRD13D RPL14 HLA-DRB5 S100A9 UBA1 PSMC3 SF1 IFI30 GAA ARF6 YY1 VSIR SNN NPC2 SUMO1 GSTO1 HNRNPA0 NHP2 RPS27A CAPZA1 RPL13 EIF3F MFSD1 SDCBP HADHA EIF4G2 PTP4A2 CTSZ LRPAP1 ARPC5L SNX17 PPP4C C9orf78 CCDC12 SNRPD1 GYG1 IRF3 SEM1 CAPNS1 UBE2Z EMD SYF2 CNIH4 COX8A SNRPF TRIR DNAJC8 TUBA1B SSBP4 WDR83OS CUL3 PRDX4 TADA3 PFN1 C1QB PTMA TIMMDC1 SRA1 MARCKS CYTH1 ZFAND6 FKBP4 RPL35A SURF4 SSR1 PRDX3 RPS10 UPF1 RPS18 UQCRFS1 WNK1 NUDT21 SELENOT CSDE1 RPL29 MCL1 CD2BP2 SET ADRM1 GNG5 HSPA8 DNAJA2 THBS1 IFNGR1 EIF4E ACSL1 RPS8 RAB5C DNAJC7 FAM32A PRR13 MED15 SPCS3 VKORC1 SNX1 PIM3 SEC61A1 ATRAID AKIRIN1 C1QBP PSME1 HSP90B1 VPS26A ARPC5 RNF126 DAP3 AHSA1 MED29 TMEM50A UBC POLR2L SUPT6H YPEL5 LYPLA2 PSMC6 CTSB CIAO1 PSMA2 MAF1 RABGEF1 PSMF1 NDUFS6 PRMT2 PABPC1 TPD52L2 EIF4H RBM3 MAPK1 B4GALT1 IK TMEM127 EIF1 POLDIP2 SSNA1 ATP6V0D1 RPS27L GORASP2 POLR2G SNX3 EZR UPP1 AKR1A1 ANP32A IFI16 RPS11 HMGB1 USP7 TMSB10 C1QA BUD23 MRPL13 PSMB3 SF3B5 UXT ROMO1 PPP1R2 RPL27A CFLAR PQBP1 UBE2J2 SLU7 NME2 SNRPA1 NOP10 SRSF9 RPS14 IFITM2 PPIE CCT8 CCT4 PSMA3 NINJ1 STRAP SUPT4H1 MRPL17 HNRNPA3 PSMC4 HEXA RNH1 NFKBIA PPP1R14B SNF8 ETFA DHX9 TMEM147 C19orf53 NAGK MRPS18C NUDT16 EIF3H HNRNPAB LGMN HSP90AB1 SMARCA5 PPP6C RNF181 CNPY2 DYNLT1 DRAP1 RPN2 CCZ1 TUBB HSPB1 PNRC2 PAPOLA CCNDBP1 RALY EMC3 EDF1 ACTR2 SURF1 CISD3 LAP3 AP3S1 TMEM208 TMED9 ATOX1 RAB10 LITAF MRPL23 TM9SF2 PPIB SLC25A6 ATP5MC3 CHMP4B MAP2K1 OGT ATP5PD SHARPIN FAM89B FLOT2 MORF4L1 ARCN1 MED4 DAD1 TIMM17A OS9 RPS4X EIF4A3 PLEKHB2 HSPE1 EIF3A BST2 PA2G4 TCP1 MXD4 TMEM258 TPT1 SRP72 GPR108 VCP XRCC6 RNF114 STAT1 SARNP MSN BTF3 RPLP0 CHCHD1 EIF1AX HMOX1 CLTA CCT5 ATP13A3 PSMD8 HLA-DRB1 RSL24D1 STX7 CTSL STAU1 CCT6A UBE2M SDHAF2 AIP RPSA MYDGF RPL18 RPS17 CDC37 RHOA BANF1 RNPS1 UBE2G1 RPS3A ARHGDIB TAF10 MKNK2 CD164 LTAP1 EIF3M LSM4 SF3B2 ARL6IP4 B2M ALDOA PPIA HNRNPC TOP1 HLA-A EIF2S2 ZC3H15 RNF10 RPL26 MECP2 RPL4 DAZAP2 TYROBP SERPINB1 CYCS PPP2R5C NOL7 COX4I1 DPP7 SCAF11 UBE2B CDC42 LASP1 RNASEH2C SSB GNPTG HNRNPK RPS5 TFG MRPL24 ATP6V0B HIGD2A UGP2 RPL6 RPS6 DAP BCAS2 ILF2 RAN GYPC TOMM20 IER2 HLA-C RPS25 PLEKHJ1 MCTS1 TPP1 TMEM167A RBM42 ATP6V1G1 WBP11 SRSF3 DUSP1 PSAP PFDN1 SPCS2 GNAI2 HMGN2 MAPK1IP1L TMEM183A PFKFB3 CD55 YIF1B SMS COMMD6 CD63 TPM4 SERP1 RSRP1 EIF3I SLC25A39 UBE2Q1 COPA CAP1 OTUD5 BCL7B HNRNPF TMED10 EIF3G COX6B1 HSPA9 USF2 SRPRA APEX1 ZYX BLOC1S1 TKT NOP53 SH3BGRL ATP1B3 SARAF SUMO3 NDUFA11 PHPT1 ARF4 HSD17B4 MRPL12 FTL VAPA HSPD1 NDUFS5 CSNK1D MGAT1 TRA2B AGFG1 KRT10 ARL8B FLII SMIM19 LRRC75A EIF3D PSMD3 EMC4 CTDNEP1 MAP2K3 PSMA5 RAB7A FBRSL1 SAT1 COA5 LAMP1 CNN2 CAPZA2 RANGAP1 SNRPB MTCH2 TMEM33 ANXA7 ATG3 CCND3 H3-3B IST1 M6PR HEBP2 AKT1 ARPC1B ERCC1 HNRNPUL1 COPG1 RPS12 SRGN SLC38A10 ATP5MF RAB5IF AUP1 GAK AKIRIN2 RPL22 RAD23B HLA-DRA DBNL ATG4B FCER1G SAP30BP SMARCA2 RPL31 HLA-DQB1 SSR4 CAPN2 TMEM9B CHCHD2 UBE2N GSPT1 SF3A1 PSMC2 MBD2 GRB2 STT3B TGFBI SMAP2 EIF3E SIGIRR TXNDC17 APMAP SLC25A3 SRSF2 EMP3 NRBP1 TPM3 RPL13A ELOC JPT1 STIP1 PKN1 BTF3L4 MAPKAPK2 PHF20 NAB1 MEA1 RNF130 ID2 RPS20 ZFP36L2 FLOT1 ARPC3 SDHB TIMM10 HSPH1 CD163 GTF2F1 POLR2J RGS2 CCT7 OST4 SNX5 UFD1 SERBP1 UBALD2 SAR1A PSMB4 KARS1 CHMP2A NUCB1 PFDN4 RPS3 RTCB FAM120A RPL38 SLC25A5 RPL32 FYN HIF1A PSMA4 CAB39 FUBP1 SRRM2 ARHGDIA TM2D3 PDIA3 SRRM1 LSM10 LAMTOR3 UBE2A COPB1 NBDY SEC61G HADHB WIPI2 G6PD FARSA HLA-B TNFAIP2 TMEM167B RTF2 PTGES3 RPL8 MRPL57 RPL39 LAMTOR4 LSM2 PNRC1 PAXX RPA3 RPL37A RAP1B TMED2 LSM5 COTL1 LAGE3 EIF6 VMA21 SF3B3 ENSA CPNE1 PFDN2 GTPBP1 FASTK CCDC124 GDI2 SELENOH MYL12A MMP24OS XBP1 TSPO PCBP2 STX5 DNAJB6 POLR1D PSMA6 CLDND1 EIF2S3 XRCC5 ACP1 SERF2 SEC11A NPM1 KIF5B CDC42SE1 MRPL4 MYL6 HERPUD1 ARRDC2 YWHAE HSP90AA1 WDR33 EEF1B2 NFE2L2 FBXO11 ZEB2 SRP68 MRPL18 CLIC1 PPP1CA SELENOF RPL5 TIMP1 LSM1 AP1B1 NAMPT CTSC PFDN6 RNF7 POLR2K RPS23 UBE2I GTF3A MDH2 SIRPA SELENOK CRIP1 CLPP ST13 RBM39 BLVRB COPS2 TSPAN4 THRAP3 ELAVL1 SNRPG TMEM219 RPS27 DNM2 ABI1 RPL36 G3BP2 OAZ1 ACADVL RPL35 DDX39B EIF3K RPL27 CCT2 STAG2 ARPC4 PDCD6 HM13 RPL30 CTSA USO1 LAMTOR2 ETF1 BCAP31 MRPL52 EIF5A TRAM1 RPL7A NSA2 MBNL1 RBM25 SELENOP RAB1A PSMA1 FXR1 SNRPC KDELR2 HLA-DPA1 RPS21 BRI3 EIF4B COX7C MAX WDR1 EEF2 RAB31 RPL22L1 RPN1 DNAJC15 CHCHD5 PSMD13 FKBP5 TMEM165 CDV3 SRP19 TMBIM4 RPL19 GLRX3 COQ10B SUMO2 CALR P4HB CSNK1G2 HSBP1 CYB5B STAB1 RSL1D1 RPS15A COPZ1 GRK2 TOMM5 IER3 CREG1 HLA-DPB1 YTHDC1 ANAPC16 MAP1LC3B RPP21 SSRP1 GSTK1 APRT ATF4 TIMM13 CHD2 RANBP2 NDUFA6 CAPZB CHMP3 ANAPC11 GADD45GIP1 SDHC TSPYL2 TSC22D3 BLOC1S2 ERVK3-1 EIF2A REX1BD PLIN2 LAMTOR1 IDH3G
